Paper: PMC11256925
Source: Rummagene, which extracts columns of genes from supplementary tables. Genes are given as human symbols even where the study used another organism, and not in the table's order.

Column: btae371_supplementary_data.pdf-15-Gene_Name
Genes (50): DYNLRB2, CFAP43, MORN5, SPMIP6, LRRC46, TEKT1, ARMC3, CIMIP1, LDLRAD1, CIBAR2, ODAD2, ZMYND10, TMEM190, PPP1R42, SNTN, DNAH6, ENKUR, ZBBX, RP1, C6orf118, WDR38, SAXO2, MS4A8, RSPH9, CFAP95, CCDC78, FAM81B, LRRC10B, TSPAN19, CLXN, CFAP90, FAM216B, CDHR3, RIIAD1, SPATA18, DNAH12, CFAP276, DNAI7, ERICH3, CCDC39, RSPH4A, HOATZ, CAPSL, ANKRD66, TUBA4B, CFAP53, CFAP126, ROPN1L, CABCOCO1, DYDC2

Column: btae371_supplementary_data.pdf-16-TEKT2
Genes (10): SPEF1, AKAP14, PRR29, CFAP299, PACRG, DNAH9, CFAP206, CFAP157, SPAG6, OMG

Column: btae371_supplementary_data.pdf-22-Sample
Genes (8): ENKUR, CDHR3, LDLRAD1, FAM216B, CFAP53, ERICH3, CCDC78, CFAP276
